Paper: PMC5339255
Source: Rummagene, which extracts columns of genes from supplementary tables. Genes are given as human symbols even where the study used another organism, and not in the table's order.

Column: Table3.csv--Gene
Caption: the normalized variant scores on the gene-variant map (Figure 1, Figure S1, and Table **S3**)  Click here for additional data file
Genes (15): ABCC1, AR, BRCA1, BRCA2, BRIP1, CASP8, CHEK2, EGFR, ERBB2, PALB2, PIK3CA, PRC1, RAD51, RAD51C, TP53

Column: Table2.csv--Gene
Caption: which the gene and variant scores reflect the degree of association with autoimmune (Table **S2**)  Click here for additional data file
Genes (83): ADA2, ADAMTS13, AIRE, ALDH3A2, ALMS1, ANKRD1, ATP2C1, BANK1, BTK, CALR3, CD79B, CRYAB, CSRP3, CST3, CTLA4, DMD, DNM2, DNMT1, DSG2, DSP, ELANE, EMD, F12, FOXP3, G6PC3, GFI1, GLA, GSN, HCRT, HNMT, IL10RA, IL23R, IL4R, JPH2, JUP, KCNH2, KIF1B, KIF5A, LAMP2, LDB3, LMNA, LYZ, MOG, MS4A2, MYBPC3, MYH6, MYH7, MYL2, MYL3, MYPN, NEBL, NLRP1, NLRP3, NOD2, NTRK1, OSMR, PIGR, PRF1, PRKAG2, PSEN1, PSTPIP1, PTPN22, RBM20, SCN5A, SLC12A6, SLC4A1, SPINK5, TCAP, TDP1, TERT, TG, TINF2, TMPO, TNFRSF13B, TNNC1, TNNI3, TNNT2, TPM1, TRIM63, TTN, TTR, VCL, WAS
